Gene lists read by software from the paper's tables and supplementary files (Rummagene). Names were converted to human gene symbols, whatever the organism studied; row order is not kept.

Genes (8): ABO, ADAMTS13, OBP2B, SAFB2, STKLD1, STXBP5, SURF6, VWF
Column: v1.xml-Table_3-Gene

Paper: PMC5536245
